Paper: PMC13607649
Source: Rummagene, which extracts columns of genes from supplementary tables. Genes are given as human symbols even where the study used another organism, and not in the table's order.

Column: v1.xml-Table_A1-Gene
Genes (7): ATP13A2 LRRK2 SNCA TMEM175 PRKN GBA1 PINK1
